Source: Rummagene, which extracts columns of genes from supplementary tables. Genes are given as human symbols even where the study used another organism, and not in the table's order.

Genes (53): ALS2, ANG, ANXA11, ATXN1, C9orf72, CAMK1G, CAMTA1, CENPV, CFAP410, CHMP2B, CNTN4, CPNE4, DCTN1, DISC1, DPP6, ERBB4, FGGY, FIG4, FUS, IDE, ITPR2, KIAA0513, KIF5A, KIFAP3, MATR3, MOB3B, MOBP, MORN2, NEK1, OPTN, PFN1, SARM1, SCFD1, SETX, SIGMAR1, SOD1, SPG11, ST3GAL3, SUN3, SUSD2, TARDBP, TBK1, TIAM1, TMEM97, TNIP1, TREM2, TUBA4A, UBQLN2, UBQLN4, UNC13A, VAPB, VCP, ZNF512B
Column: Table_1.XLSX-Genes-Target_Gene
Caption: The results of our Reactome analysis of all ALS related genes (Figure 3 and **Supplementary File 1**)  Click here for additional data file

Genes (2098): A2M, AAK1, ABAT, ABCA1, ABCA8, ABCB1, ABCC12, ABCC8, ABCC9, ABCD1, ABCG1, ABCG2, ABL1, ACAA1, ACADM, ACADVL, ACAP1, ACBD5, ACD, ACE, ACHE, ACKR3, ACO1, ACOX1, ACP2, ACP3, ACSM3, ACTA1, ACTB, ACTC1, ACTN3, ACVRL1, ACYP2, ADA, ADAM10, ADAM17, ADAMTS1, ADAMTS4, ADAMTSL1, ADAR, ADARB2, ADCY5, ADCYAP1, ADGRD1, ADGRD2, ADK, ADM, ADORA1, ADORA2A, ADORA2B, ADORA3, ADRB2, AFAP1, AFF1, AFG3L2, AFM, AGER, AGL, AGO2, AGRN, AGRP, AGTPBP1, AHSG, AIF1, AIFM1, AIRE, AK4, AK7, AKAP11, AKAP9, AKR1C3, AKT1, ALAD, ALB, ALDH1A2, ALDH5A1, ALDOC, ALG1, ALK, ALOX15, ALS2, ALYREF, AMBRA1, AMD1, AMPH, ANG, ANGPT1, ANGPT2, ANK2, ANKRD1, ANKRD11, ANKRD2, ANKRD29, ANKS1B, ANKS4B, ANPEP, ANXA1, ANXA11, ANXA3, ANXA5, ANXA6, AOPEP, AOX1, APAF1, APEH, APEX1, APH1A, APLN, APLNR, APOA1, APOB, APOE, APP, AQP1, AQP4, AR, ARAF, ARAP2, ARG1, ARHGAP28, ARHGAP36, ARHGAP4, ARHGAP5, ARHGEF1, ARHGEF2, ARHGEF28, ARID3A, ARMCX1, ARPP21, ARSA, ASB1, ASCC1, ASIC2, ASPA, ATCAY, ATF3, ATF4, ATF6, ATF7IP, ATG14, ATG4B, ATG5, ATG7, ATL1, ATM, ATN1, ATP13A2, ATP1A3, ATP2A1, ATP2A2, ATP2B1, ATP2B2, ATP4A, ATP5F1B, ATP7A, ATP8A2, ATXN1, ATXN10, ATXN2, ATXN3, ATXN7, AURKA, AVP, AZGP1, B2M, B3GALNT1, B3GAT1, B4GALT6, B4GAT1, BACE1, BAG1, BAG3, BAIAP2, BAIAP3, BANF1, BARD1, BAX, BCAP31, BCHE, BCL2, BDH1, BDNF, BECN1, BHLHE22, BICD2, BIK, BIRC2, BIRC3, BLVRB, BMP4, BMP7, BMPR1B, BMPR2, BNIP1, BOD1L1, BPTF, BRAP, BRCA1, BRCA2, BRD1, BRD3, BSCL2, BSG, BSN, BTBD10, BTC, BTG1, BTG3, C17orf67, C19orf12, C1QTNF7, C3, C5AR1, C5orf15, C6orf15, C9orf72, CA1, CA3, CABIN1, CACNA1A, CACNA1H, CACNA1S, CACNA2D2, CACNB4, CACNG2, CACYBP, CADM1, CALB1, CALB2, CALCA, CALCB, CALCOCO2, CALCR, CALD1, CALML3, CALN1, CALR, CAMK1G, CAMK2N2, CAMK4, CAMTA1, CANX, CAPN3, CAPRIN1, CAPRIN2, CARM1, CASP1, CASP12, CASP3, CASP4, CASP6, CASP8, CASP9, CAST, CAT, CAV1, CAV3, CBLIF, CBS, CCDC192, CCDC47, CCK, CCL11, CCL13, CCL16, CCL17, CCL18, CCL2, CCL20, CCL22, CCL26, CCL3, CCL4, CCN1, CCN2, CCNC, CCNDBP1, CCNF, CCR2, CCR3, CCRL2, CCS, CCSER1, CD14, CD163, CD19, CD2, CD28, CD33, CD34, CD36, CD38, CD3G, CD4, CD40, CD40LG, CD44, CD55, CD59, CD68, CD80, CD83, CD86, CDC42, CDC42EP3, CDC7, CDH1, CDK2, CDK5, CDK9, CDKN1A, CDKN2A, CDKN3, CDNF, CDR2, CEBPB, CEBPD, CEBPZ, CELF2, CENPI, CENPV, CERK, CERT1, CETP, CFAP410, CFAP54, CFB, CFD, CFH, CFI, CFLAR, CFP, CFTR, CH25H, CHAT, CHCHD10, CHCHD2, CHGA, CHGB, CHI3L1, CHI3L2, CHIT1, CHKB, CHL1, CHLSN, CHMP2B, CHMP3, CHMP6, CHN1, CHODL, CHRM1, CHRNA1, CHRNA3, CHRNA4, CHRNB4, CHRNG, CHST15, CHST2, CHURC1, CISH, CKAP4, CKM, CLCN1, CLDN5, CLEC10A, CLEC4C, CLIC1, CLIP1, CLN6, CLN8, CLOCK, CLP1, CLU, CLVS1, CMPK2, CNOT2, CNR1, CNR2, CNTF, CNTFR, CNTN4, CNTN6, COL19A1, COL25A1, COL4A1, COL4A3, COL4A4, COL9A2, COMMD1, COMT, COQ2, COQ8A, CP, CPA1, CPLX1, CPN1, CPNE4, CR1, CRABP2, CRB1, CRBN, CREB5, CREBBP, CRH, CRLF3, CRLS1, CRP, CRPPA, CRYAB, CRYM, CSE1L, CSF1, CSF1R, CSF2, CSF3, CSF3R, CSNK1G3, CST3, CSTB, CTF1, CTH, CTNNB1, CTNND2, CTSB, CTSC, CTSD, CTSF, CTSS, CTSZ, CUEDC2, CUL2, CUL4A, CX3CL1, CX3CR1, CXCL1, CXCL10, CXCL12, CXCL2, CXCL8, CXCR2, CXCR4, CYBB, CYC1, CYCS, CYFIP2, CYLD, CYP11B2, CYP19A1, CYP1A1, CYP1A2, CYP1B1, CYP27A1, CYP2C19, CYP2D6, CYP46A1, DACH1, DAG1, DAO, DAXX, DBH, DBN1, DBR1, DCC, DCLK1, DCTN1, DCTN3, DCX, DDB1, DDN, DDOST, DDX3X, DDX3Y, DDX54, DDX60, DEF6, DEFA5, DENND4A, DENR, DERL1, DES, DGAT1, DHX30, DICER1, DISC1, DIXDC1, DLG4, DLG5, DLK1, DLL1, DLX4, DMD, DMPK, DNAJB1, DNAJB2, DNAJB9, DNAJC10, DNAJC11, DNAJC5, DNAJC6, DNASE1L3, DNM1, DNM1L, DNM2, DNMT1, DNMT3A, DNTT, DOK7, DPEP1, DPP6, DPYD, DPYS, DPYSL2, DPYSL3, DPYSL4, DRD1, DRD2, DRD3, DRD4, DRD5, DSE, DSP, DST, DTHD1, DTL, DTNA, DTWD2, DUSP10, DUX4, DYNC1H1, DYNC1LI1, DYRK2, DYSF, E2F1, E2F7, EDN1, EEA1, EEF1A2, EEF1D, EEF1G, EFCAB7, EFNA5, EFNB1, EGF, EGFR, EGLN3, EGR1, EGR2, EGR3, EIF1AY, EIF2AK2, EIF2S1, EIF3A, EIF4A1, EIF4B, EIF4H, ELAVL1, ELAVL2, ELAVL4, ELFN1, ELN, ELP1, ELP2, ELP3, ELP4, EMD, EMP1, ENG, ENO2, ENPEP, ENTPD1, EPB41, EPG5, EPHA3, EPHA4, EPHB2, EPO, EPOR, EPRS1, EPX, ERBB3, ERBB4, ERCC6L2, ERCC8, ERGIC1, ERLIN1, ERRFI1, ESR1, ESR2, ESRRA, ETNPPL, ETV4, EWSR1, EXOSC3, EZH2, EZR, F11, F2R, FABP4, FADD, FAF1, FAM13A, FAM168B, FASLG, FAT3, FBXO32, FBXO45, FBXW7, FCN3, FERD3L, FEV, FGF1, FGF2, FGF9, FGFBP1, FGFBP2, FGFR1, FGFR3, FGGY, FHDC1, FHIP2A, FIG4, FIS1, FKBP1A, FKBP4, FKRP, FKTN, FLCN, FLOT1, FLT1, FLT3LG, FLT4, FMN1, FMN2, FMO1, FMO5, FMR1, FN1, FNDC3B, FNDC5, FOLH1, FOSB, FOXA2, FOXK2, FOXO1, FOXO3, FOXP2, FOXP3, FREM2, FRMPD4, FRZB, FST, FTH1, FTL, FTO, FUBP1, FUS, FUT2, FUT7, FUZ, FXN, FZD1, FZD2, FZD3, FZD4, FZD5, FZD8, G3BP1, G6PD, GABBR2, GABRA1, GABRA2, GABRA3, GABRA5, GABRB2, GABRD, GABRG1, GABRG2, GABRG3, GAD1, GAD2, GADD45A, GAL, GALNS, GAN, GAP43, GAPDH, GARS1, GART, GBA1, GBE1, GBX2, GC, GCLC, GCLM, GDAP1, GDE1, GDF10, GDF11, GDF6, GDNF, GDPD5, GEM, GEMIN2, GEMIN4, GEMIN6, GFAP, GFRA1, GGN, GGNBP2, GGTLC2, GH1, GHR, GHRH, GHRHR, GHSR, GIGYF2, GJA1, GJB1, GJD2, GLA, GLB1, GLE1, GLG1, GLI2, GLP1R, GLT8D1, GLUL, GNE, GNRH1, GOLGA8A, GOT1, GPD2, GPER1, GPHN, GPI, GPNMB, GPR180, GPX1, GPX3, GRIA1, GRIA2, GRIA3, GRIA4, GRID1, GRID2, GRIK1, GRIN1, GRIN2A, GRIN2B, GRIN2C, GRIN2D, GRIN3A, GRIN3B, GRK2, GRM1, GRM2, GRM5, GRN, GSDMD, GSE1, GSK3A, GSK3B, GSR, GSS, GSTM1, GSTO1, GSTO2, GSTP1, GUSB, GZMA, H2AX, H2BC12, H2BC21, H6PD, HACL2, HADH, HADHA, HAGH, HAMP, HBEGF, HCN1, HCN2, HCRT, HDAC1, HDAC4, HDAC6, HECW1, HELZ2, HEPACAM, HERC5, HERC6, HERPUD1, HES1, HEXA, HFE, HGF, HGS, HIF1A, HIPK2, HK1, HLA-DQB1, HLA-DRA, HLA-DRB1, HLA-DRB5, HLA-F, HMBS, HMGB1, HMGB2, HMGCR, HMGCS1, HMGXB3, HMOX1, HMOX2, HNMT, HNRNPA1, HNRNPA2B1, HNRNPA3, HNRNPAB, HNRNPH1, HNRNPH2, HNRNPH3, HNRNPK, HNRNPR, HNRNPU, HOOK3, HOXD10, HPGD, HPGDS, HPRT1, HPS1, HPX, HRAS, HRH1, HRH2, HS3ST3B1, HS6ST2, HSF1, HSP90AA1, HSP90AB1, HSP90B1, HSPA5, HSPA8, HSPA9, HSPB1, HSPB3, HSPB6, HSPB8, HSPD1, HSPG2, HTR1A, HTR2A, HTR2B, HTR2C, HTR3A, HTRA2, HTT, HYCC1, HYOU1, ICAM1, ID2, IDE, IDI1, IDI2, IDO1, IFI44, IFI44L, IFI6, IFIH1, IFIT1, IFIT2, IFIT3, IFIT5, IFNB1, IFNG, IFNGR1, IFNK, IFRD1, IFT122, IFT74, IGF1, IGF1R, IGF2, IGF2R, IGFALS, IGFBP1, IGFBP2, IGFBP3, IGFBP4, IGFBP5, IGFBP6, IGFBP7, IGFN1, IGHMBP2, IK, IKBKB, IKBKG, IL10, IL10RA, IL10RB, IL13, IL15, IL17A, IL17B, IL17D, IL18, IL18BP, IL1A, IL1B, IL1R1, IL1RAP, IL1RN, IL2, IL2RA, IL2RB, IL3, IL33, IL37, IL4, IL4R, IL5, IL6, IL6R, IL7, IL7R, IMPA1, IMPDH1, IMPDH2, INA, INF2, INMT, INPP4B, INPP5B, INPP5K, INS, INSR, INTU, IP6K2, IQCF5, IRAK1, IRAK4, IRF1, IRF3, IRF7, ISL1, ISL2, ISLR2, ISYNA1, ITGA6, ITGA7, ITGA9, ITGB1, ITGB2, ITGB3, ITIH4, ITPR2, ITPR3, IVNS1ABP, JAK2, JAK3, JAKMIP1, JAML, JDP2, JPH3, JUN, KALRN, KANK1, KBTBD3, KCNB2, KCNG2, KCNH2, KCNIP1, KCNIP4, KCNJ10, KCNJ11, KCNJ8, KCNMB2, KCNN3, KCNN4, KCNQ1, KCNQ2, KCNQ3, KCNQ4, KCNQ5, KCNS3, KCNT1, KCTD12, KCTD20, KDELR2, KDM4A, KDM5C, KDM5D, KDM7A, KDR, KDSR, KEAP1, KHDRBS3, KIAA0513, KIAA1217, KIAA1671, KIF1B, KIF21A, KIF5A, KIF5B, KIF5C, KIFAP3, KIR3DL2, KIRREL3, KIT, KITLG, KL, KLF4, KLF6, KLHDC10, KLK5, KMT5A, KNTC1, KPNA5, KPNB1, KRT1, KRT10, KRT82, L3MBTL1, LAMA2, LAMA3, LAMP1, LAMP3, LAPTM4A, LARGE1, LCAT, LCN2, LDHC, LDLR, LEP, LETM1, LGALS1, LGALS2, LGALS3, LGALS9, LGI1, LHB, LIF, LIG4, LILRA2, LILRB1, LIMA1, LIPG, LIX1, LMNA, LMNB1, LMO4, LMTK1, LNPEP, LONP1, LONRF2, LOX, LPA, LPO, LRG1, LRP4, LRPAP1, LRRC3, LRRC8C, LRRK2, LRRN1, LRSAM1, LSS, LTA, LTBR, LTF, LTN1, LUM, LXN, LY6E, LY75, LY86, LYSET, LZTS3, MACIR, MACROD2, MAD2L1BP, MAF, MAG, MAML1, MAMLD1, MAOA, MAOB, MAP1A, MAP1B, MAP1LC3A, MAP1LC3B, MAP2, MAP2K5, MAP3K5, MAP4K3, MAP4K4, MAP6, MAP9, MAPK1, MAPK1IP1L, MAPK3, MAPK8, MAPK8IP3, MAPK9, MAPT, MARCHF5, MARCKS, MAS1, MASP1, MATN1, MATR3, MB, MBNL1, MBP, MC2R, MC4R, MCAT, MCC, MCIDAS, MCOLN1, MCU, MDGA2, MDH1, MDM2, MECP2, MEF2A, MEF2C, MEF2D, MEFV, MEGF10, MET, METTL21A, MFGE8, MFN1, MFN2, MGAT2, MGLL, MGRN1, MID1IP1, MIF, MLH1, MMP1, MMP14, MMP2, MMP7, MMP9, MMRN1, MMUT, MNT, MNX1, MOB1B, MOB3B, MOBP, MOG, MOGS, MORN2, MPO, MPZ, MRAS, MRI1, MSC, MSH2, MSI1, MSI2, MSS51, MSTN, MT-ATP6, MT-ND2, MT-ND4, MT-ND5, MT1B, MT1X, MT2A, MT3, MTDH, MTHFD2, MTHFR, MTHFSD, MTMR7, MTOR, MTR, MTSS1, MUC1, MUC5AC, MUSK, MVP, MYBPC3, MYBPH, MYC, MYCBP2, MYH1, MYH15, MYH2, MYH3, MYH7, MYH8, MYH9, MYL1, MYL12A, MYL3, MYL5, MYL6, MYMK, MYOD1, MYOF, MYOG, MYOM2, MYRF, NAIP, NAMPT, NANOG, NANOS1, NBN, NBR1, NCAM1, NCSTN, NDN, NDRG2, NEB, NECTIN1, NEDD4L, NEFH, NEFL, NEFM, NEK1, NELFCD, NES, NETO1, NEUROD1, NEUROG1, NEUROG2, NFASC, NFATC2, NFE2L2, NFIC, NFIL3, NFKBIA, NGB, NGF, NGFR, NGLY1, NHERF2, NHLRC1, NINL, NIPA1, NIPSNAP3A, NISCH, NKAP, NKX2-8, NLRP3, NMD3, NME9, NMNAT2, NMS, NNMT, NOG, NONO, NOP56, NOS1, NOS2, NOS3, NOX1, NPAT, NPC1, NPEPPS, NPM1, NPPA, NPR2, NPS, NPY, NPY4R, NQO1, NR0B1, NR1D2, NR1H2, NR1H3, NR3C1, NR3C2, NR5A2, NRAP, NRF1, NRG1, NRL, NRN1, NRP1, NRP2, NRXN3, NSF, NT5C1A, NT5C3A, NT5C3B, NTF3, NTF4, NTM, NTN1, NTRK1, NTRK2, NTRK3, NUCB2, NUCLEOLIN, NUDT4, NUP107, NUP153, NUP205, NUP42, NUP50, OAS3, OASL, OCLN, ODAD2, ODC1, OGDHL, OGG1, OLFM1, OLFM4, OMD, OPCML, OPTN, OR4A5, OR4C12, OR52K1, ORM2, OS9, OSBP, OSBPL3, OSBPL8, OXR1, P2RX4, P2RX7, P2RY12, P2RY6, P3H3, P4HB, PABPC1, PABPN1, PACS2, PACSIN1, PADI4, PAEP, PAK4, PANX1, PAPPA, PAPPA2, PARK7, PARP1, PAWR, PAX3, PAX7, PBDC1, PBRM1, PCBD1, PCBP1, PCLO, PCNA, PCP4, PCSK2, PCSK5, PCSK9, PCYT1A, PCYT1B, PDC, PDE3A, PDE3B, PDE5A, PDGFC, PDGFRA, PDGFRB, PDGFRL, PDIA3, PDIA4, PDIA6, PDK4, PDLIM4, PDLIM7, PEG10, PEX19, PF4, PFKP, PFN1, PFN2, PGAP3, PGD, PGF, PGGT1B, PGR, PHB1, PHB2, PHGDH, PHLDA1, PHLDB2, PHOX2B, PI3, PICK1, PIGF, PIK3C3, PIKFYVE, PIN1, PINK1, PIP5K1B, PJA2, PKN1, PKP2, PLA1A, PLA2G4A, PLAA, PLAT, PLAU, PLAUR, PLCB1, PLCD1, PLD3, PLEC, PLEK, PLG, PLOD1, PLXNA1, PM20D2, PMAIP1, PMEL, PML, PMP22, PNMA2, PNMA8A, PNN, PNPLA6, PNPT1, PODXL, POLB, POLDIP3, POLG, POMGNT1, PON1, PON2, PON3, POR, POTEA, PPARA, PPARD, PPARG, PPARGC1A, PPARGC1B, PPIA, PPIF, PPM1L, PPP1CB, PPP1R13B, PPP1R15A, PPP1R1B, PPP1R2C, PPP1R3A, PPP2R2B, PPP2R2C, PPP3CB, PPP4C, PPP5C, PPY, PRAP1, PRDX3, PRDX5, PRDX6, PRELID2, PREPL, PRKAR1A, PRKCA, PRKCB, PRKCG, PRKCSH, PRKN, PRL, PRMT1, PRMT8, PRNP, PROCR, PROS1, PRPH, PRR16, PRR32, PRUNE2, PSAP, PSD3, PSEN1, PSEN2, PSMA7, PSMB8, PSMC1, PSMD4, PSPC1, PTAFR, PTBP2, PTEN, PTGER1, PTGES, PTGS1, PTGS2, PTH, PTH2R, PTK2, PTPN21, PTPN4, PTPRC, PTPRF, PTS, PURA, PVALB, PVR, PXK, PYCARD, PYY, RAB11A, RAB11FIP3, RAB29, RAB40B, RAB5A, RAB7A, RABAC1, RAC1, RACK1, RAD23B, RAD9B, RAG1, RAG2, RALGDS, RALY, RAMP3, RAN, RANGAP1, RAPGEF2, RAPH1, RARA, RARB, RARG, RASA1, RB1, RB1CC1, RBFOX3, RBM10, RBM12, RBM14, RBM19, RBM3, RBM43, RBM45, RBM6, RBMS1, RBMS3, RBP4, RBPMS, RBX1, RCAN2, RCAN3, RDH14, RECK, REEP1, REG1A, REN, RET, RFK, RFX4, RGN, RGS14, RGS18, RGS6, RHBDF2, RHEB, RICTOR, RIGI, RIPK1, RIPK3, RMDN2, RMDN3, RNASE1, RNASE2, RNASE3, RNASE4, RND3, RNF128, RNF144A, RNF168, RNF19A, RNF5, RNPC3, RNPEP, ROCK1, ROCK2, RORA, RPE, RPL17, RPS17, RPS25, RPS3A, RPS4Y1, RPS4Y2, RPS6KA1, RPS6KB1, RRAGC, RREB1, RRM1, RRM2, RSAD2, RTL10, RTN4, RTN4R, RUBCN, RUFY3, RUNX2, RUNX3, RXRA, RYR1, RYR3, S100A11, S100A12, S100A4, S100A6, S100B, S1PR1, S1PR2, S1PR3, S1PR4, S1PR5, SAA1, SACS, SAFB, SARM1, SCARB2, SCD, SCD5, SCFD1, SCG2, SCG5, SCGB1D4, SCN10A, SCN11A, SCN1A, SCN2A, SCN3A, SCN4A, SCN5A, SCN7A, SCN8A, SCN9A, SCNN1A, SCT, SCYL1, SDC4, SDHB, SDHC, SEC16B, SEC23A, SEH1L, SEL1L, SELE, SELENBP1, SELENOP, SELL, SELP, SEMA3A, SEMA3E, SEMA6A, SEMG1, SEPTIN5, SERPINA1, SERPINA3, SERPINA7, SERPINC1, SERPINE1, SERPINF1, SERPINI1, SESN3, SETD2, SETX, SFPQ, SGCA, SGCB, SGCD, SGCG, SH2B3, SH2D4B, SHBG, SHC1, SHH, SHISA2, SIAH1, SIGLEC1, SIGMAR1, SIL1, SIRPA, SIRT1, SIRT2, SIRT3, SIRT5, SIRT6, SKIL, SLC11A2, SLC12A2, SLC12A5, SLC14A1, SLC16A6, SLC17A5, SLC17A6, SLC17A7, SLC18A1, SLC18A2, SLC18A3, SLC19A3, SLC1A1, SLC1A2, SLC1A3, SLC1A5, SLC1A6, SLC1A7, SLC25A12, SLC25A20, SLC25A27, SLC2A1, SLC2A4, SLC2A4RG, SLC2A8, SLC30A3, SLC30A6, SLC31A1, SLC33A1, SLC34A2, SLC39A11, SLC40A1, SLC52A3, SLC6A1, SLC6A3, SLC6A5, SLC6A8, SLC7A11, SLC7A6, SLC8A2, SLC8A3, SLC9A1, SLC9A9, SLCO6A1, SLITRK6, SLPI, SMAD1, SMAD2, SMAD9, SMARCA2, SMCR8, SMIM2, SMPD1, SNAP23, SNAP25, SNCA, SNCG, SNPH, SNRNP70, SNRPA, SNRPB2, SNRPC, SNX10, SNX7, SOAT1, SOAT2, SOCS2, SOD1, SOD2, SOD3, SORL1, SORT1, SOX10, SOX2, SOX5, SOX9, SP2, SP3, SPAG8, SPAST, SPDYA, SPG11, SPG7, SPIN1, SPP1, SPSB3, SPTA1, SPTBN4, SPTSSB, SQLE, SQSTM1, SRC, SRCAP, SRCIN1, SREBF1, SRL, SRR, SRSF1, SRSF2, SRY, SS18L1, SST, ST13, ST3GAL3, ST6GALNAC5, STAC3, STAT3, STAT5A, STAT5B, STAU1, STAU2, STIM1, STK36, STK39, STMN1, STMN2, STON1, STRADB, STUB1, STX1A, STX1B, SULT4A1, SUMO1, SUPT4H1, SUSD1, SUSD2, SYNC, SYNE1, SYNM, SYNPO2, SYP, SYT1, SYT9, TAAR6, TAB2, TAC1, TACR1, TAF8, TALDO1, TANK, TARDBP, TAX1BP1, TBC1D1, TBC1D2, TBCA, TBCB, TBCE, TBK1, TBL1XR1, TBL2, TBP, TBXAS1, TBXT, TCEAL7, TCF3, TCF7, TCHP, TCL1B, TDO2, TDP1, TDP2, TECR, TENM4, TERT, TES, TF, TFAM, TFAP2A, TFEB, TFG, TFIP11, TFPI, TFRC, TG, TGFB1, TGFB2, TGFBR2, TGM2, TGM6, TGM7, TGOLN2, THBS1, THEM4, TIA1, TIAL1, TIAM1, TICAM1, TIMP1, TIMP2, TIMP3, TJP1, TLE3, TLE4, TLN2, TLR2, TLR4, TLR7, TMEM106B, TMEM132B, TMEM215, TMEM225B, TMEM237, TMEM259, TMEM41B, TMEM64, TMEM97, TMOD2, TMOD3, TMOD4, TMPRSS2, TMSB4Y, TMX2, TNF, TNFAIP2, TNFRSF10B, TNFRSF11A, TNFRSF13C, TNFRSF18, TNFRSF19, TNFRSF1A, TNFRSF1B, TNFRSF21, TNFRSF25, TNFSF11, TNFSF13B, TNIK, TNIP1, TNKS, TNNC1, TNNC2, TNNI2, TNNI3, TNNT1, TNNT2, TNNT3, TNP2, TNPO1, TOLLIP, TOP1, TOP2B, TP53, TP53BP1, TP63, TPCN1, TPP1, TPPP, TPSG1, TPT1, TRAF6, TRAK2, TRDN, TREH, TREM2, TRH, TRHR, TRIM32, TRIM55, TRIM77, TRIP4, TRIT1, TRPM2, TRPM3, TRPM7, TRPM8, TRPV1, TRPV4, TSBP1, TSC1, TSC22D2, TSNARE1, TSPAN7, TSPAN9, TSPEAR, TSPO, TST, TTBK1, TTBK2, TTC16, TTC9, TTN, TTR, TUBA1A, TUBA4A, TUBB2A, TUBGCP3, TUBGCP4, TULP4, TUSC2, TUSC3, TXN, TYROBP, UBA1, UBA3, UBC, UBD, UBE2E1, UBE2I, UBE2K, UBE2Q2, UBN1, UBQLN1, UBQLN2, UBQLN4, UBR1, UBR2, UBR5, UBXN6, UBXN7, UCHL1, UCN, UCN2, UCP1, UCP2, UCP3, UGCG, UGT8, UHMK1, ULK1, UNC13A, UNC13C, UNC5C, UPF1, UPF2, UPF3B, USP1, USP14, USP2, USP6, USP9Y, UTRN, UTY, UXT, VAC14, VAMP1, VAPA, VAPB, VAV2, VCAM1, VCAN, VCP, VDAC1, VDR, VEGFA, VEGFB, VEGFC, VGF, VHL, VIL1, VIM, VIP, VIPR2, VPS35, VPS37A, VPS4B, VPS54, VRK1, VSNL1, VWF, VXN, WASF1, WASHC5, WDFY2, WDFY3, WDR41, WIF1, WIPI1, WSB1, XAF1, XBP1, XDH, XIAP, XPNPEP1, XPO1, XPR1, XRCC1, XRCC4, XRCC5, XRN2, YWHAE, YWHAQ, YWHAZ, ZBTB1, ZBTB16, ZBTB20, ZBTB40, ZDHHC2, ZEB1, ZEB2, ZFP14, ZFP36L1, ZFP36L2, ZFP64, ZFPM2, ZFY, ZFYVE26, ZFYVE27, ZGLP1, ZKSCAN3, ZMPSTE24, ZNF106, ZNF208, ZNF512B, ZNF521, ZNF704, ZNF746, ZNF830, ZNHIT3
Column: Table_1.XLSX-Genes-Target_Gene_Name
Caption: The results of our Reactome analysis of all ALS related genes (Figure 3 and **Supplementary File 1**)  Click here for additional data file

Genes (479): ACAP1, ACYP2, ADARB2, ADGRD1, ADGRD2, AFAP1, AFF1, AFM, AIF1, AIFM1, AIRE, AKAP11, ALK, ANKRD11, ANKRD2, ANKRD29, ANKS1B, ANKS4B, ANXA11, ANXA3, ARMCX1, ARPP21, ATCAY, ATL1, ATXN1, ATXN10, ATXN2, BAIAP3, BHLHE22, BIK, BOD1L1, BPTF, BRD3, BSCL2, BSN, BTBD10, BTG3, C17orf67, C19orf12, C1QTNF7, C5orf15, C6orf15, C9orf72, CACYBP, CALB2, CALCOCO2, CALML3, CALN1, CAMK1G, CAMK2N2, CAMTA1, CAPRIN1, CAPRIN2, CASP12, CCDC192, CCDC47, CCL18, CCNDBP1, CCSER1, CD83, CDKN3, CDR2, CEBPZ, CELF2, CENPV, CERT1, CFAP410, CFAP54, CHI3L2, CHLSN, CHODL, CHURC1, CLIC1, CLN6, CLN8, CMPK2, COQ8A, CPA1, CPNE4, CRB1, CRBN, CREB5, CRLF3, CRPPA, CSE1L, CSNK1G3, CTNND2, CUEDC2, DACH1, DBR1, DCLK1, DDN, DDX54, DDX60, DENR, DHX30, DISC1, DIXDC1, DLG5, DLX4, DNAJB2, DNAJC10, DNASE1L3, DNTT, DOK7, DPP6, DTHD1, DTNA, DTWD2, DUX4, EGR3, EIF1AY, ELAVL4, ELFN1, EMP1, ENG, EPG5, EPRS1, ERCC6L2, ERGIC1, ERRFI1, EWSR1, FAF1, FAM168B, FAT3, FBXO45, FERD3L, FEV, FGGY, FHDC1, FHIP2A, FKRP, FKTN, FMN1, FMN2, FMO5, FMR1, FNDC3B, FNDC5, FREM2, FRMPD4, FRZB, FUBP1, G3BP1, GABRD, GABRG1, GARS1, GBX2, GDF10, GDF11, GDF6, GEM, GGN, GGNBP2, GGTLC2, GIGYF2, GLT8D1, GOLGA8A, GPR180, GRID1, GRID2, GSE1, GZMA, H2BC12, H2BC21, H6PD, HACL2, HAMP, HEPACAM, HMGXB3, HNRNPAB, HNRNPH3, HOOK3, HOXD10, HSPB3, HSPB6, HTRA2, HYCC1, ID2, IFI44, IFI44L, IFNK, IFRD1, IGFN1, IGHMBP2, IK, IL17B, IL17D, INA, INF2, IQCF5, ISL2, IVNS1ABP, JAKMIP1, JDP2, JPH3, KBTBD3, KCNT1, KCTD12, KCTD20, KIAA0513, KIAA1217, KLF6, KLHDC10, LAMP3, LAPTM4A, LGALS2, LIMA1, LIX1, LMO4, LMTK1, LONP1, LONRF2, LRPAP1, LRRN1, LXN, LY75, LYSET, LZTS3, MACIR, MACROD2, MAD2L1BP, MAP1A, MAP1B, MAP4K3, MAP6, MAP9, MAPK1IP1L, MAPK8IP3, MARCHF5, MATR3, MBNL1, MCC, MCIDAS, MEGF10, MNT, MNX1, MOB3B, MOG, MORN2, MPZ, MRAS, MSC, MSI2, MSS51, MTDH, MTHFSD, MTSS1, MYBPH, MYCBP2, MYH1, MYH15, MYMK, MYOF, MYRF, NAIP, NANOS1, NBR1, NDRG2, NEFH, NEFM, NEK1, NES, NETO1, NEUROG1, NEUROG2, NFE2L2, NHERF2, NIPSNAP3A, NISCH, NKAP, NKX2-8, NMD3, NME9, NONO, NPAT, NRAP, NRL, NUCB2, ODAD2, OGDHL, OLFM1, OXR1, PACS2, PAEP, PAWR, PAX7, PBDC1, PCLO, PCP4, PDC, PDGFRL, PDIA4, PDLIM4, PEG10, PGAP3, PGGT1B, PHLDB2, PHOX2B, PM20D2, PMEL, PNMA2, PNMA8A, PNN, PNPT1, PODXL, POTEA, PPIF, PPP1R2C, PPP1R3A, PPP2R2B, PPP2R2C, PRAP1, PRELID2, PREPL, PRMT8, PRPH, PRR16, PRR32, PRUNE2, PSD3, PSPC1, PTBP2, PTPN21, PURA, PXK, RABAC1, RALY, RAPH1, RBFOX3, RBM19, RBM3, RBM43, RBM45, RBMS1, RBMS3, RBPMS, RCAN2, RCAN3, REG1A, RGN, RHBDF2, RMDN2, RMDN3, RND3, RNPEP, RREB1, RTL10, RUBCN, RUFY3, S100A4, S100A6, SACS, SCG5, SCGB1D4, SCYL1, SELENBP1, SEPTIN5, SERPINA7, SERPINF1, SERPINI1, SETX, SGCA, SGCB, SGCD, SGCG, SH2D4B, SHBG, SHISA2, SIGMAR1, SIL1, SIRT2, SLC16A6, SLC2A4RG, SLC39A11, SLCO6A1, SMCR8, SMIM2, SNPH, SNX10, SNX7, SOX10, SOX5, SP2, SPAG8, SPAST, SPDYA, SPG11, SPIN1, SRCAP, SRCIN1, SRL, SS18L1, STAC3, STAU1, STAU2, STK36, STK39, STMN2, SUSD1, SUSD2, SYNC, SYNM, SYNPO2, SYP, TARDBP, TBL2, TBXT, TCEAL7, TCHP, TCL1B, TENM4, TES, TFEB, TG, TGM6, TGM7, TLN2, TMEM106B, TMEM132B, TMEM215, TMEM225B, TMEM237, TMEM259, TMEM41B, TMEM64, TMEM97, TMPRSS2, TMSB4Y, TMX2, TNFAIP2, TNP2, TPPP, TPSG1, TPT1, TRAK2, TRIM55, TRIM77, TRIP4, TSBP1, TSC22D2, TSNARE1, TSPAN9, TSPEAR, TTBK1, TTC16, TTC9, TUSC2, UBQLN4, UBR5, UBXN6, UNC13A, UNC13C, USP6, USP9Y, UTRN, VIL1, VSNL1, VXN, WASHC5, WDFY2, WDFY3, WDR41, XPNPEP1, XPR1, ZBTB1, ZBTB20, ZBTB40, ZEB2, ZFP36L2, ZFP64, ZFY, ZFYVE26, ZFYVE27, ZGLP1, ZMPSTE24, ZNF106, ZNF512B, ZNHIT3
Column: Table_1.XLSX-Genes-Mutation_Type
Caption: The results of our Reactome analysis of all ALS related genes (Figure 3 and **Supplementary File 1**)  Click here for additional data file

Genes (42): APP, ARHGAP36, ARPP21, ATXN1, B3GAT1, CHRNA1, CLOCK, CMPK2, COL4A3, DCLK1, DDX54, EFCAB7, EIF2AK2, GADD45A, HDAC4, HNRNPR, HOOK3, HS6ST2, IFIT1, KCNQ5, KIF21A, KIT, MAPK1, MEGF10, MRAS, MTHFD2, PIP5K1B, PNMA8A, PNN, PNPT1, PRKAR1A, PVALB, RAPH1, RYR3, SCARB2, SMAD9, SPTSSB, TMSB4Y, TRIM55, TULP4, UBQLN2, USP9Y
Column: Table_1.XLSX-RNA-Target_Name
Caption: The results of our Reactome analysis of all ALS related genes (Figure 3 and **Supplementary File 1**)  Click here for additional data file

Paper: PMC8039771
